Paper: PMC4016583
Gene lists read by software from the paper's tables and supplementary files (Rummagene). Names were converted to human gene symbols, whatever the organism studied; row order is not kept.

Column: 1752-0509-7-105-S2.xls-Sheet1-Species
Caption: not on our list except for some common and important molecules, such as NFκB, IL1**2**  Additional file 2This file includes the full name of each protein in the initial IRN  Click here for file
Genes (42): CCL16, CCL2, CCL22, CCL5, CD14, CD27, CD40, CXCL10, CXCR3, CXCR4, CXCR5, FADD, HRG, IFNB1, IFNG, IFNL1, IL10, IL12B, IL15RA, IL16, IL18BP, IL22, IL22RA1, IL22RA2, IL25, IL27, IL32, IL6, IL7, LTA, MMP19, NGF, NOS2, PTGS2, SAA1, SOAT1, TLR3, TNF, TNFSF10, TNFSF12, TNFSF13B, TNFSF14

Column: 1752-0509-7-105.pdf-2-Gene
Genes (15): BPIFA1, CCL16, CCL2, CCL22, CCL5, CCR9, CD14, CD27, CMKLR1, CSF2RA, CXCL10, CXCL12, CXCR3, CXCR4, CXCR5

Column: 1752-0509-7-105.pdf-2-IL2RA
Genes (16): IL32, IL6, IL6R, IL7, KIT, LTA, LTBP1, MET, MMP19, NGF, NOS2, NRG2, PECAM1, SAA1, SELL, SMAD9
